Paper: PMC3096954
Gene lists read by software from the paper's tables and supplementary files (Rummagene). Names were converted to human gene symbols, whatever the organism studied; row order is not kept.

Column: bcr2635-S2.XLS-Claudin-low_vs_Basal-like-Gene_expression_comparision_of_markers_and_signatures_between_Claudin-low_and_Basal-like_tumors
Caption: signatures from Palmer et al. [17]: CD8 (n = 10 genes), B_Cell (n = **2**)  Additional file 2Supplemental Data. Clinical data and gene lists reported throughout the manuscript  Click here for file
Genes (32): ALDH1A1, CD24, CD44, CDH1, CLDN3, CLDN4, CLDN7, EPCAM, ERBB2, ESR1, GATA3, HIF1A, ITGA6, ITGB1, KRT14, KRT17, KRT18, KRT19, KRT5, MKI67, MME, MUC1, OCLN, PGR, SNAI1, SNAI2, THY1, TWIST1, TWIST2, VIM, ZEB1, ZEB2

Column: bcr2635-S2.XLS-Cell_Adhesion_Genes-Unnamed_2
Caption: signatures from Palmer et al. [17]: CD8 (n = 10 genes), B_Cell (n = **2**)  Additional file 2Supplemental Data. Clinical data and gene lists reported throughout the manuscript  Click here for file
Genes (106): ACVRL1, ADAM12, ADAMDEC1, AOC3, ARHGDIB, ARPC1B, CCL2, CCL4L2, CCL5, CCR1, CD2, CD200R1, CD22, CD33, CD34, CD36, CD4, CD72, CD84, CD93, CD96, CD99, CDH23, CDH5, CHL1, CLDN5, CLEC4A, COL15A1, COL6A1, COL6A2, CPXM1, CXCL12, CXCR3, CYTH1, CYTIP, DCHS1, DLC1, DPT, EGFL6, EMILIN1, EMILIN2, ENG, ESAM, FAT4, FERMT3, FEZ1, FLRT2, FPR2, FREM1, GP1BA, GP9, GPNMB, ICAM1, ICAM2, ICAM3, IGDCC4, IL18, ITGA4, ITGA5, ITGA7, ITGAE, ITGAL, ITGAM, ITGB1BP1, ITGB2, JAM2, JAML, LAMA4, LAMB1, LAMC1, LPXN, LYVE1, MCAM, MFAP4, MMRN1, NID1, PARVG, PECAM1, PKD2, PSTPIP1, PTPRM, SCARF1, SELE, SELL, SELP, SELPLG, SEMA4D, SIGLEC11, SIGLEC7, SIGLEC9, SIPA1, SIRPA, SIRPG, SLAMF7, SNAI1, SORBS1, SRPX, STAB1, SYK, TGFBI, THY1, TTN, VAV1, VCAM1, VWF, ZEB2

Column: bcr2635-S2.XLS-Cell_Adhesion_Genes-Unnamed_7
Caption: signatures from Palmer et al. [17]: CD8 (n = 10 genes), B_Cell (n = **2**)  Additional file 2Supplemental Data. Clinical data and gene lists reported throughout the manuscript  Click here for file
Genes (28): ADGRG1, ADGRV1, AZGP1, CD24, CD9, CDH1, CELSR1, CLDN12, CLDN3, CLDN4, CLDN7, CTNND2, DDR1, DLG5, DSG2, GFUS, JUP, NECTIN2, NECTIN4, NPNT, PERP, PKP3, PRLR, PTPRF, SOX9, SSX2IP, TMEM25, VAV3
